Paper: PMC5809497
Gene lists read by software from the paper's tables and supplementary files (Rummagene). Names were converted to human gene symbols, whatever the organism studied; row order is not kept.

Column: fpls-09-00125.nxml--Human
Caption: Table **2**  List of rice, maize, and Arabidopsis DExD/H-RHs with homology to human and yeast DExD/H-box RHs which function as RBFsDDX3XDDX3YDDX5DDX17DDX10DDX18DDX21DDX50DDX24DDX27DDX31DDX41DDX47DDX48DDX49DDX51DDX52DDX54DDX55DDX56DHX15DHX37SkiV2L2
Genes (22): DDX10, DDX17, DDX18, DDX21, DDX24, DDX27, DDX31, DDX3X, DDX3Y, DDX41, DDX47, DDX49, DDX5, DDX50, DDX51, DDX52, DDX54, DDX55, DDX56, DHX15, DHX37, EIF4A3
